Source: Rummagene, which extracts columns of genes from supplementary tables. Genes are given as human symbols even where the study used another organism, and not in the table's order.

Genes (11): ACOT1, ADGRE1, CD180, CYP1A2, LCN2, LPL, LY86, ORM1, PRLR, RETSAT, SAA1
Column: fphys-09-01572.nxml--Gene_symbol
Caption: was performed on selected genes using qRT-PCR from both upregulated and downregulated categories (Table **3**)  Verification of microarray using qRT-PCR on genes randomly selected from both upregulated/downregulated categoriesSAA1LCN2ORM1CD5lADGRE1LY86SAA3LPLCD180CYP2C54CYP4A10CYP4A14CYP1A2CYP2C40ACOT1RETSATPRLRHACl1

Genes (6): ACOT1, LCN2, LPL, PRLR, RETSAT, SAA1
Column: Table_1.DOCX-0-Gene
Caption: al., 2011, with primers synthesized by the University of Calgary Core DNA Services (Table **S1**)  Primers for gene microarray validation using qRT-PCR and species specific qualitative PCR  Click here for additional data file

Paper: PMC6282049
